Paper: PMC5762307
Gene lists read by software from the paper's tables and supplementary files (Rummagene). Names were converted to human gene symbols, whatever the organism studied; row order is not kept.

Column: oncotarget-08-111084-s008.xlsx-Sheet1-Supplementary_Table_7_Statistics_used_to_identify_siRNA_knockdown_hits
Caption: as having preferential cell viability effect in MR49F as compared to V16D (Figure 3, **Supplementary Table 7**)
Genes (67): PRDM15, AIFM2, ADA, RNF144B, DUSP5, VCAN, HMGCS2, PEG10, DDIT3, CDKN2B, SFN, CEBPB, SERPINB5, DNAJB9, TSPYL2, CAV1, HIC1, PPP2R5B, BHLHE41, SH2D1A, PMAIP1, EPHA2, ADIPOQ, EGR2, CASP1, BHLHE40, TAP1, ZFP36L1, GREB1, SPP1, GPX2, S100A2, CEBPA, TP53I3, SCN3B, LBP, BCL2L14, BCAT1, AICDA, TP53AIP1, TERT, NKX3-1, NR4A1, KIF11, CASP10, MYC, EBF1, WIPI1, GDF15, EDEM1, NLRC4, APC, FAS, TIMP3, KLF5, PYCARD, DDIT4, SNAI1, EDN2, PPM1J, CEBPD, TNFRSF10C, AR, NDRG1, PER2, ABCB1, PER1

Column: oncotarget-08-111084-s007.xlsx-Supplementary_Table_6-Unnamed_2
Caption: MTS assays, and data were normalized to quantitate the change in viability after knock-down (**Supplementary Table 6**)
Genes (123): LIF, EBF1, NR4A1, GREB1, CASP1, ADM, ABCG2, PER2, TGFA, SNAI1, ADIPOQ, ETS1, VCAN, RNF144B, GDF15, TFF3, ADA, SERPINB5, BTG2, SCN3B, ESR1, KIF11, PRTN3, CLCA2, WIPI1, CEBPB, TIMP3, FLNA, CD82, ZNF516, BHLHE40, GATA1, PPP2R5B, DUSP5, EPHA2, CXXC1, E2F2, PEG10, HMGCS2, NFATC2, LBP, CASP10, FHL2, GPX2, EDN2, ABCB1, PPARD, ZBTB17, CEBPA, PPM1J, ID1, TCF7L1, GADD45A, SH2D1A, TP53I3, SFTPD, CAMKK2, JAZF1, CDKN2B, CAV1, ZFP36L1, CRABP2, ATF3, AEBP1, DDIT3, PKLR, BHLHE41, TAP1, TGFB1I1, APBB1, ID2, AR, CTSD, S100A2, HIC1, PMAIP1, TP73, TNFRSF10C, COL18A1, MEIS1, TP53AIP1, SFN, BCL2L14, SPP1, TERT, NR2F1, AICDA, PDLIM1, TSPYL2, SMARCD3, TNFRSF10D, AGT, BCAT1, SMAD3, FLT1, GCK, NDRG1, CEBPD, NLRC4, ITGA3, EGR2, MYB, EDEM1, DDIT4, NKX3-1, PRDM15, FAS, FLOT2, PYCARD, DNAJB9, PGM1, ETV5, KLF5, APC, AIFM2, JUN, PHF19, BDKRB2, DHRS3, PER1, MYC, SERPINA1, FGF2
